Source: Rummagene, which extracts columns of genes from supplementary tables. Genes are given as human symbols even where the study used another organism, and not in the table's order.

Genes (9): CTSB DNAJB2 HEXIM1 MATN2 OAZ1 RHOA SMAD1 STAU1 VIM
Column: 12915_2025_Article_2223.nxml-Table_1-circRNA

Genes (9): ENO2 FAT1 GRK2 HSP90B1 JUP KTN1 LTBP1 RGS3 SYMPK
Column: 12915_2025_Article_2223.nxml-Table_1-circRNA_1

Genes (9): ANXA2 ASPH CALD1 CRIM1 MEF2D MGAT4B MUC16 PTMS THBS1
Column: 12915_2025_Article_2223.nxml-Table_2-circRNA

Genes (9): ANP32B CTTN GSE1 KRT19 PEA15 PLAU PNISR PSAP SPARC
Column: 12915_2025_Article_2223.nxml-Table_2-circRNA_1

Paper: PMC12079948
